Paper: PMC9714120 (part 1 of 2)
Source: Rummagene, which extracts columns of genes from supplementary tables. Genes are given as human symbols even where the study used another organism, and not in the table's order.

Column: 13578_2022_928_MOESM3_ESM.xlsx-Postmorten_Dataset-Unnamed_1
Caption: Database for Annotation, Visualization and Integrated Discovery [21, 22] using whole-genome background; and Metascape [2**3**]  Additional file 3: Table S3. Compilation of proteomic studies in different regions of the postmortem brain
Genes (1064): AAK1 ABAT ABCA10 ABI2 ABR ACAA2 ACAN ACAT1 ACAT2 ACLY ACO2 ACOT13 ACOT2 ACOT7 ACP1 ACSL3 ACSL5 ACTA1 ACTA2 ACTB ACTBL2 ACTC1 ACTG1 ACTN1 ACTN2 ACTN3 ACTN4 ACTR1A ACTR2 ACTR3 ADAM10 ADD1 ADD2 ADI1 AGK AGT AHCY AHCYL2 AIF1 AIP AK1 AK3 AKAP10 AKR1A1 AKR1B1 AKR1B15 ALAD ALB ALCAM ALDH1A1 ALDH1L1 ALDH2 ALDH3A1 ALDH4A1 ALDH5A1 ALDH6A1 ALDH7A1 ALDH9A1 ALDOA ALDOB ALDOC AMPH ANK2 ANP32A ANXA1 ANXA5 ANXA7 AP1B1 AP2A1 AP2A2 AP2B1 AP2M1 AP3B2 APEX1 APEX2 APOA1 APOB APOD APOE APOO APRT ARF1 ARF5 ARF6 ARFGAP1 ARHGAP1 ARHGDIA ARL1 ARL6IP1 ARL6IP5 ARL8A ARPC1A ARPC1B ARPC2 ARPC3 ASAH1 ASPA ATCAY ATIC ATL1 ATL2 ATP12A ATP1A2 ATP1A4 ATP1B1 ATP2A2 ATP2B3 ATP2B4 ATP5F1A ATP5F1B ATP5F1C ATP5ME ATP5MF ATP5MK ATP5PB ATP5PD ATP6AP2 ATP6V0A1 ATP6V0C ATP6V0D1 ATP6V1A ATP6V1B2 ATP6V1D ATP6V1E1 ATP6V1F ATP6V1G2 ATP6V1H ATP8A1 AUH B3GNT2 BAG5 BAIAP2 BASP1 BCAN BCAS1 BCKDHA BDH1 BICDL1 BIN1 BKGD BLVRB BPNT1 BRMS1 BSG BSN C1QBP C1orf167 C1orf198 C2CD5 C2orf66 CA1 CA2 CADM1 CADM2 CADM3 CADM4 CALD1 CALM1 CALM2 CALR CAMK2A CAMK2B CAMK2D CAMK2G CAMK4 CAMKK1 CAMKV CANX CAP1 CAP2 CAPN1 CAPZB CARS1 CASP8AP2 CAT CBR1 CBR3 CCDC185 CCNC CCNY CCT2 CCT3 CCT5 CCT6A CCT8 CD200 CD38 CD47 CD59 CD9 CDC37 CDC50A CDH13 CDK5 CDS2 CENPE CENPF CEP290 CFAP36 CFL1 CFL2 CHAC1 CHCHD3 CHI3L1 CHMP2A CHMP4B CKB CKMT1A CKMT2 CLTB CLTC CLVS1 CMPK1 CNP CNRIP1 CNTN1 CNTN2 COASY COL1A2 COMT COPS2 COPS4 COPS7A CORO1A COTL1 COX4I1 COX5A COX6A1 COX6B1 COX7A2 COX7A2L COX7C COXFA4 CPLX2 CPNE2 CPNE4 CPNE5 CPNE6 CPNE7 CPNE8 CPNE9 CRIP2 CRKL CRMP1 CRYAB CRYL1 CRYM CRYZ CS CSE1L CSNK2A2 CTAG2 CTBP1 CTNNB1 CTNND2 CTSD CYB5B CYB5R1 CYB5R2 CYC1 CYCS CYFIP1 CYFIP2 CYRIA CYTH2 DAAM2 DARS1 DCLK2 DCTN1 DCTN2 DCXR DDAH1 DDAH2 DDTL DDX1 DDX3X DDX6 DES DIRAS2 DLAT DLD DLG4 DLGAP4 DLST DMTN DNAH5 DNAJA2 DNAJB2 DNAJB6 DNAJC6 DNHD1 DNM1 DNM1L DNM2 DNM3 DPP6 DPYSL2 DPYSL3 DPYSL4 DPYSL5 DSCC1 DSTN DUSP3 DYNC1H1 DYNC1I2 ECI1 EEF1A2 EEF1D EEF1G EFHD1 EFHD2 EHD2 EHD3 EIF2A EIF3F EIF4A2 EIF4A3 EMD ENO1 ENO2 ENO3 ENOPH1 ENPP6 EPB41L1 EPB41L2 EPDR1 EPN1 ERLIN1 ERLIN2 ERMN ERP29 ERP44 ESD ESYT1 ESYT2 ETFA ETFB EXOC8 FABP3 FAHD1 FAHD2A FAM162A FAM171A1 FARSA FARSB FAT1 FBLL1 FGF1 FH FHL1 FIS1 FKBP1A FKBP4 FLOT1 FLOT2 FLT1 FLT4 FMNL3 FN3K FNBP1 FNTA FRY FSCN1 FTH1 FTL FUBP1 FXYD6 G6PD GAD2 GAMT GAP43 GAPDH GDA GDAP1 GDAP1L1 GDI1 GET3 GFAP GIT1 GJA1 GLIPR2 GLS GLTP GLUD1 GLUD2 GLUL GMFB GNA11 GNA12 GNA13 GNAI2 GNAL GNAS GNAT2 GNAZ GNB1 GNB2 GNB4 GNG2 GNG3 GNL1 GNPDA1 GORASP2 GOT1 GOT2 GPD1L GPD2 GPHN GPI GPM6B GPX4 GRHPR GRIA2 GRK2 GRK6 GSN GSR GSTM2 GSTM3 GSTO1 GSTP1 H1-1 H1-2 H1-3 H1-4 H2AC14 H3-3B H3-4 H3-5 H3C1 HADH HADHA HADHB HAGH HAPLN1 HAPLN2 HAPLN4 HAUS5 HBA1 HBB HBD HDHD2 HEBP1 HEPACAM HIGD2A HINT1 HINT3 HK1 HK2 HK3 HKDC1 HNRNPA0 HNRNPA1 HNRNPA2B1 HNRNPA3 HNRNPC HNRNPD HNRNPH1 HNRNPK HNRNPR HNRNPU HP1BP3 HPCA HPCAL1 HPCAL4 HSD17B10 HSD17B12 HSP90AA1 HSP90AB1 HSPA12B HSPA1A HSPA1L HSPA2 HSPA5 HSPA6 HSPA8 HSPB1 HSPD1 HYOU1 IARS1 IDH1 IDH2 IDH3A IDH3G IGSF8 ILF2 IMMT IMPA1 IMPDH2 INA INPP1 INPP4A ISOC2 ITPKA JAM3 KBTBD11 KCNAB2 KCTD12 KCTD16 KDR KIF2A KIF5A KIF5C KIR3DL2 KIT KLC1 KLC2 KPNA4 KRT10 KRT14 KRT2 KRT6B KRT7 KRT80 L1CAM LAMP1 LAMP2 LAMP5 LANCL1 LAP3 LCP1 LDHAL6B LDHB LDHC LETM1 LGALS1 LGALS3BP LGI3 LHPP LIN7A LINGO1 LIX1L LMNA LONP1 LRPPRC LRRC47 LRRC59 LSAMP MACF1 MACROD1 MACROH2A1 MAG MAOB MAP1A MAP1B MAP2 MAP2K1 MAP2K2 MAP2K6 MAP3K1 MAP6 MAPK13 MAPK15 MAPK3 MAPRE1 MAPRE2 MAPRE3 MAPT MARCKS MATR3 MBP MCTS1 MDH1 MDH2 ME1 ME3 METTL15 MGLL MGST3 MICOS13 MIF MIMS1 MOG MPC1 MPP1 MPST MPV17 MSN MT-CO2 MTCH2 MTHFD1 MTMR12 MTSS2 MTX2 MVP MYADM MYH11 MYH9 MYL6 MYL9 MYO10 MYO1A MYO5A NAPA NARS1 NAV2 NAXE NCDN NCKAP1 NCKIPSD NDRG1 NDRG2 NDRG4 NDUFA10 NDUFA13 NDUFA2 NDUFA5 NDUFA6 NDUFA7 NDUFA8 NDUFA9 NDUFAB1 NDUFB10 NDUFB5 NDUFB9 NDUFC2 NDUFS1 NDUFS2 NDUFS3 NDUFS5 NDUFS6 NDUFS7 NDUFS8 NDUFV1 NDUFV2 NEFH NEFL NEFM NEGR1 NFASC NFS1 NHERF1 NIF3L1 NINJ2 NIPSNAP1 NIPSNAP2 NIT1 NIT2 NME1 NNT NONO NPM1 NPTX1 NQO1 NRAS NRCAM NSDHL NSF NSUN4 NT5C NTPCR NUCKS1 NUCLEOLIN NUDT21 OGDH OGDHL OMG OPA1 OSBPL3 OXCT1 OXR1 P4HB PA2G4 PABPC3 PACSIN1 PADI2 PAFAH1B1 PAFAH1B2 PAFAH1B3 PALM2AKAP2 PARK7 PARP1 PC PCCB PCDHGC4 PCMT1 PCYOX1 PDCD6IP PDE1A PDE2A PDE8B PDHA1 PDHA2 PDHB PDHX PDIA3 PDK3 PDXK PDXP PEBP1 PFDN1 PFKL PFKM PFN2 PGAM1 PGAM2 PGAM4 PGK2 PGLS PGM1 PGP PGRMC1 PGRMC2 PHB1 PHB2 PHF24 PHGDH PHPT1 PHYHIP PIBF1 PICALM PIK3CA PIP4K2A PIP4K2B PIP4K2C PIP5K1C PIR PITPNA PKLR PKM PLCB1 PLEC PLEKHB1 PLIN3 PLP1 PLS3 PLXNA1 PMP2 PMVK PNP POTEE POTEI POTEJ PPIA PPP1CA PPP1CB PPP1CC PPP1R14A PPP1R1B PPP1R7 PPP2CA PPP2CB PPP2R1A PPP2R1B PPP2R5C PPP2R5E PPP3CA PPP3CC PPP4C PPT1 PRDX1 PRDX2 PRDX3 PRDX4 PRDX5 PRDX6 PRELP PRKAB2 PRKACB PRKAG1 PRKAR1A PRKAR2A PRKCB PRKCG PRKRA PRL PRNP PRPS1 PRSS3 PRXL2A PRXL2B PSAP PSAT1 PSMA2 PSMA6 PSMB1 PSMB2 PSMB3 PSMC1 PSMC5 PSMC6 PSMD13 PSMD14 PSMD7 PSPC1 PTGDS PTGES2 PTGR1 PURA PURB PXDNL PYGB PYGL PYGM QDPR RAB10 RAB11B RAB11FIP5 RAB12 RAB13 RAB14 RAB15 RAB1A RAB22A RAB2A RAB2B RAB37 RAB39A RAB3A RAB3B RAB3C RAB4A RAB4B RAB6A RAB7A RAB8A RAC1 RACK1 RAP1A RAP2A RAP2B RASGRF2 RBMXL1 RBP1 RCN2 RDX RFK RGS7 RHOA RHOF RHOG RIDA RIOX1 RLBP1 RNH1 ROBO1 RPH3A RPL10 RPL12 RPL13 RPL15 RPL19 RPL30 RPL4 RPL6 RPL7 RPL7A RPLP0 RPLP1 RPLP2 RPS10 RPS12 RPS13 RPS15 RPS15A RPS16 RPS2 RPS23 RPS3 RPS4X RPS5 RPS7 RTCA RTN1 RTN4 RUVBL1 RUVBL2 S100A6 SAMM50 SARS1 SCARB2 SCCPDH SCG2 SCO1 SCRN1 SDHA SDHB SDR39U1 SEC22B SELENBP1 SEPTIN14 SEPTIN2 SEPTIN3 SEPTIN4 SEPTIN5 SEPTIN7 SEPTIN8 SEPTIN9 SERPINA1 SERPINA3 SERPINB6 SETSIP SFN SFPQ SH3BGRL2 SH3BGRL3 SH3GL1 SH3GL2 SHANK3 SIRPB1 SIRT2 SKP1 SLC12A2 SLC12A5 SLC1A2 SLC1A3 SLC25A11 SLC25A12 SLC25A27 SLC25A3 SLC25A31 SLC25A4 SLC25A5 SLC25A6 SLC30A3 SLC4A4 SLMAP SNAP25 SNCA SNCB SNCG SNRPD3 SNTA1 SNX3 SNX4 SNX5 SOCS2 SOD1 SOD2 SPA17 SPR SPTAN1 SPTBN1 SPTBN2 SRI SRP14 SRPRB SRSF1 SRSF3 SRSF4 SRSF6 SRSF7 SSBP1 SSR4 STAG1 STAT1 STK39 STMN1 STOM STOML2 STRAP STX12 STX1A STX1B STXBP1 SUB1 SUCLG1 SUGT1 SULT4A1 SV2B SYN1 SYN3 SYNCRIP SYNJ1 SYNPO SYNPR SYP SYT1 SYT2 SYT5 TAGLN3 TALDO1 TBCA TBCB TF TFAM THSD7B TIAM2 TIMM50 TIPRL TJP1 TKT TLR3 TMEM126A TMEM35A TMOD2 TMT1A TMX1 TNR TOLLIP TOMM20 TOMM22 TOMM70 TPD52 TPI1 TPM1 TPM2 TPM3 TPM4 TPP1 TPPP3 TPRG1L TPT1 TRAP1 TRIM2 TSFM TST TTC1 TTC9C TUBA1A TUBA1B TUBA1C TUBA3C TUBA3E TUBA4A TUBA8 TUBAL3 TUBB TUBB1 TUBB2A TUBB2B TUBB3 TUBB4A TUBB4B TUBB6 TUBB8 TUFM UBA1 UBB UBE2J1 UBE2N UCHL1 UNC13A UQCR10 UQCRC1 UQCRFS1 UQCRH USP29 USP5 UTRN VAMP1 VAMP2 VAPB VAT1L VCAN VCL VDAC2 VIM VPS35 VPS4A VSNL1 WDR1 XPNPEP1 XRCC5 YARS1 YJU2 YWHAB YWHAE YWHAG YWHAH YWHAQ YWHAZ ZMYM2 ZNF736

Column: 13578_2022_928_MOESM2_ESM.xlsx-NPC_proteins-GeneName
Caption: accounting algorithm with default parameters and searching against the Homo sapiens database—revised (Uniprot, version **2**)  Additional file 2: Table S2. Protein expression of iPSC-derived NPCs, neurons (21 DIV), and cerebral organoids from schizophrenia patients
Genes (1859): AARS1 AASS ABCB8 ABTB1 ACACA ACACB ACADVL ACAP1 ACAP2 ACAT1 ACAT2 ACLY ACO2 ACSL3 ACTA1 ACTA2 ACTB ACTBL2 ACTG1 ACTL6A ACTN1 ACTN3 ACTN4 ACTR1A ACTR2 ACTR3 ADAMTS13 ADAMTS9 ADAMTSL1 ADCY9 ADGB ADH5 ADRM1 AFG2A AGPS AHCTF1 AHCY AK9 AKAP1 AKAP12 AKAP13 AKAP9 AKR1A1 AKR1B1 AKR7A2 AKT1 ALB ALDH18A1 ALDH1A1 ALDH1B1 ALDH1L1 ALDH1L2 ALDH2 ALDH9A1 ALDOA ALDOB ALDOC ALPK1 AMOT ANAPC1 ANK2 ANK3 ANKFY1 ANKLE2 ANKRD11 ANKRD12 ANKRD18A ANKRD27 ANKRD36 ANKRD36B ANKRD36C ANKRD52 ANKRD6 ANKRD62 ANP32B ANXA1 ANXA2 ANXA4 ANXA5 ANXA6 AP1B1 AP1G1 AP2A1 AP2B1 AP2M1 AP3B1 AP3B2 APC APC2 APEX1 API5 APMAP APOE APP APPL1 APRT ARCN1 ARF5 ARHGAP1 ARHGAP21 ARHGAP23 ARHGAP31 ARHGAP45 ARHGDIA ARHGEF19 ARHGEF28 ARHGEF4 ARID1A ARID1B ARL3 ARL8A ARL8B ARPC1B ARPC2 ARPC3 ARPC4-TTLL3 ARPC5 ARPP21 ASAH1 ASAP2 ASAP3 ASCC3 ASH1L ASNS ASPH ASPSCR1 ASXL3 ATAD2B ATF7IP ATG16L2 ATIC ATL1 ATM ATP10B ATP1A1 ATP1A2 ATP1A3 ATP1A4 ATP2A1 ATP2A3 ATP2B1 ATP2B4 ATP4A ATP5F1A ATP5F1B ATP5F1C ATP5F1D ATP5MF-PTCD1 ATP5MG ATP5PB ATP5PD ATP5PO ATP6V0A1 ATP6V1A ATP6V1B2 ATP8B1 ATP8B3 ATP9B ATR ATRX AURKA BACH1 BAIAP3 BANF1 BASP1 BAZ2B BBOF1 BBS7 BCAT1 BCL9L BCLAF1 BCOR BDH2 BDP1 BGN BICD1 BICD2 BIRC6 BLMH BLTP1 BLTP3B BLVRA BOD1L1 BRCA1 BRCA2 BRD10 BRD7 BRIP1 BSN BUB1B BZW1 C12orf42 C1QBP C2CD3 CABP5 CACNA2D3 CACYBP CALB2 CALD1 CALM1 CALML3 CALR CALU CAMK2A CAMK2B CAND1 CANX CAP1 CAPN1 CAPN2 CAPN8 CAPRIN2 CAPZA1 CAPZA2 CARD11 CARD14 CARM1 CASKIN2 CASP4 CAST CAT CBR1 CBR3 CBX3 CBX5 CCAR2 CCDC136 CCDC14 CCDC150 CCDC154 CCDC157 CCDC171 CCDC180 CCDC39 CCDC43 CCDC47 CCDC7 CCDC73 CCDC88A CCT2 CCT3 CCT4 CCT6A CCT6B CCT7 CCT8 CDC42 CDC42BPB CDH2 CDH9 CDK13 CDK14 CDK17 CDK20 CDK3 CDK6 CDKN2AIP CDYL CEMIP CEMIP2 CENPE CENPF CEP128 CEP164 CEP170 CEP250 CEP350 CEP95 CFAP43 CFAP69 CFAP74 CFL1 CGN CHD2 CHD3 CHD6 CHD8 CHD9 CHDH CHGB CIC CILK1 CIRBP CIT CKAP4 CKAP5 CKB CLASP1 CLCC1 CLIC1 CLIC4 CLMN CLTA CLTC CLTCL1 CMPK1 CNBP CNDP2 CNN3 CNOT1 CNOT10 CNOT12 CNP CNTNAP4 CNTRL COL11A1 COL12A1 COL14A1 COL15A1 COL16A1 COL18A1 COL1A1 COL1A2 COL24A1 COL2A1 COL3A1 COL4A1 COL4A2 COL4A5 COL5A1 COL5A2 COL6A1 COL6A2 COL6A3 COL6A6 COLGALT1 COPA COPB1 COPB2 COPG1 COPG2 CORO1B CORO1C COTL1 COX4I1 COX6B1 CPD CPNE3 CPNE4 CPSF3 CPSF6 CRABP1 CRABP2 CREBBP CRKL CRMP1 CROCC CROCC2 CRYAA CRYAB CRYBA1 CRYBA4 CRYBB1 CRYBB2 CRYBB3 CRYBG3 CRYGS CSE1L CSNK1A1 CSPP1 CSRP2 CTNNA1 CTNNA2 CTNNA3 CTNNAL1 CTSB CTSC CTSD CTSV CTTN CTTNBP2 CUL4A CXADR CYB5R3 CYFIP2 CYP1B1 CYP51A1 DAAM2 DAG1 DAP3 DARS1 DBN1 DCLK1 DCTN1 DDAH2 DDB1 DDOST DDX1 DDX17 DDX21 DDX39B DDX3X DDX3Y DDX42 DDX5 DDX50 DDX6 DDX60 DDX60L DECR1 DES DGKD DGKZ DHCR24 DHCR7 DHTKD1 DHX15 DHX16 DHX32 DHX38 DHX9 DICER1 DIP2B DIS3L DIS3L2 DKC1 DLC1 DLG5 DLST DMD DMXL2 DNA2 DNAAF4 DNAH10 DNAH12 DNAH14 DNAH17 DNAH2 DNAH3 DNAH5 DNAH7 DNAH9 DNAJA1 DNAJA2 DNAJB4 DNAJC10 DNAJC13 DNAJC7 DNHD1 DNM1L DNM2 DNM3 DNMT1 DNMT3B DOCK10 DOCK2 DOCK3 DOCK5 DOCK7 DOCK8 DOP1B DOT1L DPYS DPYSL2 DPYSL3 DPYSL5 DST DSTN DTNA DUS3L DYNC1H1 DYNC1I2 DYNC1LI1 DYNC1LI2 DYNC2H1 DZIP1L ECHS1 ECT2L EDC4 EDIL3 EEF1A1 EEF1A2 EEF1AKMT1 EEF1B2 EEF1G EEF2 EFCAB5 EFTUD2 EHBP1 EHD3 EIF2AK2 EIF2D EIF2S1 EIF2S2 EIF2S3 EIF3A EIF3B EIF3F EIF3I EIF4A1 EIF4A2 EIF4A3 EIF4G1 EIF4H EIF5 EIF5A EIF5A2 EIF6 ELAPOR1 ELAVL1 ELL2 ELMO1 EMILIN1 EML5 EML6 ENAH ENO1 ENO2 ENPP1 EP400 EPB41L2 EPB41L3 EPHB1 EPN1 EPN3 EPRS1 EPS8 ERBB4 ERC2 ERCC6L2 ERGIC1 ERLIN1 ERO1A ERP29 ERP44 ESCO1 ESD ESPL1 ESRP2 ESYT1 ETFB EVPL EWSR1 EXD3 EZR F8 FABP5 FABP7 FAF2 FAM114A1 FAM120A FAM135A FAM135B FAM13A FAM184A FAM186B FAM20A FAM81B FANCA FANCI FANCM FARP2 FASN FASTKD2 FASTKD4 FAT1 FAT2 FBLN1 FBLN2 FBN1 FBN2 FCHSD2 FER FERMT2 FGD6 FGFR1 FH FHAD1 FHOD1 FIG4 FKBP10 FKBP3 FKBP4 FKBP9 FLAD1 FLII FLNA FLNB FLNC FLT1 FLT3 FLT4 FMR1 FN1 FNDC3A FRMD5 FSCN1 FUBP3 FUS FYCO1 FYN G3BP1 G3BP2 G6PD GAA GAK GALNT2 GANAB GAP43 GAPDH GAPDHS GARNL3 GART GBP1 GCC2 GCN1 GDI1 GDI2 GFAP GFPT1 GGH GGN GK2 GLB1 GLDC GLG1 GLI1 GLIPR2 GLO1 GLRX3 GLS GLUD1 GLUD2 GMIP GMPPA GMPS GNA11 GNA12 GNA13 GNA14 GNAI1 GNAI2 GNAI3 GNAL GNAO1 GNAS GNAT1 GNAT3 GNB2 GNB4 GNG12 GNPTAB GOLGA1 GOLGA2 GOLGA4 GOLGB1 GORASP2 GOT1 GOT2 GPC4 GPC6 GPI GPX8 GRAMD4 GREB1 GRHPR GRM3 GRN GSDMD GSDME GSK3B GSN GSTM3 GSTM5 GSTO1 GSTP1 GTF2I GTF3C1 H1-10 H1-3 H1-5 H1-6 H2AC1 H2AC21 H2AC6 H2BC13 H2BC3 H3-4 H3C1 H3C15 H4C1 HADH HADHA HADHB HARS1 HDAC2 HDGF HDGFL2 HDLBP HEATR1 HEATR5A HEG1 HERC1 HERC2 HERC3 HFM1 HIBADH HINT1 HK1 HK3 HLA-A HLCS HM13 HMCN2 HMGA2 HMGB1 HMGB2 HMGCS1 HMGN2 HNRNPA0 HNRNPA1 HNRNPA1L2 HNRNPA2B1 HNRNPA3 HNRNPAB HNRNPC HNRNPCL1 HNRNPD HNRNPDL HNRNPF HNRNPH1 HNRNPH2 HNRNPH3 HNRNPK HNRNPL HNRNPLL HNRNPM HNRNPR HNRNPU HNRNPUL2 HOOK3 HP1BP3 HPX HSD17B10 HSD17B12 HSP90AA1 HSP90AB1 HSP90B1 HSPA12A HSPA14 HSPA1A HSPA2 HSPA4 HSPA5 HSPA6 HSPA8 HSPA9 HSPB1 HSPD1 HSPE1 HSPG2 HSPH1 HTRA1 HUWE1 HYDIN HYOU1 IARS1 ICE2 IDE IDH1 IDH2 IDI1 IFI16 IFITM2 IFT122 IFT172 IGF2BP1 IGF2BP3 IGF2R IGFBP7 IGHMBP2 IGSF10 IKBIP IL16 ILDR2 ILF2 ILF3 IMMT INA INS INS-IGF2 INTS1 INTS8 IPO4 IPO7 IPO8 IPO9 IQGAP1 IRAG2 ISYNA1 ITGA5 ITGA6 ITGA7 ITGAV ITGB1 ITGB4 ITGB5 ITIH1 ITSN1 ITSN2 JUP KALRN KANSL3 KARS1 KATNAL2 KCTD12 KCTD13 KCTD19 KCTD3 KDM2B KDM3B KDM5A KDM5B KDM5C KDM5D KDR KEAP1 KHDRBS1 KHNYN KHSRP KIAA0586 KIAA1217 KIAA1328 KIAA1614 KIDINS220 KIF13B KIF1A KIF1C KIF20A KIF20B KIF27 KIF3C KIF5B KIF5C KIF7 KIF9 KIFC1 KIFC3 KIT KLC2 KLC4 KMT2A KMT2C KMT2D KMT2E KPNA2 KPNA3 KPNA4 KPNA6 KPNB1 KRT1 KRT10 KRT14 KRT15 KRT16 KRT18 KRT19 KRT2 KRT27 KRT3 KRT31 KRT32 KRT4 KRT5 KRT6B KRT7 KRT71 KRT72 KRT73 KRT75 KRT76 KRT77 KRT79 KRT8 KRT80 KRT84 KRT9 KTN1 L1TD1 LACTB LAMA3 LAMB1 LAMB3 LAMC1 LAMP1 LAMP2 LAP3 LARP1 LARS1 LATS1 LCP1 LDHA LDHAL6B LDHB LDHC LGALS1 LGALS3BP LGMN LIMA1 LIN28A LMAN1 LMAN2 LMNA LMNB1 LMNB2 LOC400499 LONP1 LOX LOXL2 LRBA LRCH1 LRP1 LRPPRC LRRC17 LRRC47 LRRC59 LRRC70 LRRD1 LRRFIP2 LRRIQ1 LRRK2 LRWD1 LTA4H LTBP1 LTBP3 LTN1 LUZP1 LXN LYN LYST LZTS2 MACF1 MACROH2A1 MAD1L1 MADD MAN2A2 MAN2B1 MAN2C1 MAP1B MAP1S MAP2 MAP2K2 MAP3K11 MAP3K20 MAP4 MAP4K4 MAP9 MAPK1 MAPK15 MAPKBP1 MAPRE1 MARCKS MARCKSL1 MAST1 MAST3 MAT2A MATR3 MAZ MCF2L MCM4 MCM6 MCM7 MDH1 MDH2 MED16 MEST MFAP2 MGA MICAL2 MICAL3 MIF MLH3 MMP14 MMS19 MOGS MOV10L1 MPRIP MPST MRC2 MROH7 MRTO4 MSN MT-CO2 MTCH2 MTOR MTPN MUCL3 MVP MX2 MXRA5 MYADM MYCBP2 MYH1 MYH10 MYH11 MYH13 MYH14 MYH2 MYH3 MYH4 MYH6 MYH7 MYH7B MYH8 MYH9 MYL1 MYL12A MYL2 MYL3 MYL6 MYL9 MYLK MYLK2 MYO1C MYO1F MYO3A MYO5A MYO5B MYO5C MYO7B MYO9A MYOF MYPN N4BP2 NACA NAE1 NANS NARS1 NASP NAT10 NAV3 NBAS NBEAL2 NBPF19 NBR1 NCAPD2 NCLN NCOA5 NCOA6 NCOR1 NDUFA9 NDUFAB1 NEB NEBL NEFH NEFL NEK10 NES NEXMIF NF1 NIBAN2 NIN NIPSNAP1 NLRC5 NLRX1 NME1 NME8 NNMT NNT NONO NOP56 NOP58 NPAT NPC2 NPHP3 NPM1 NRDE2 NRXN1 NSD1 NSD2 NSF NSFL1C NSMCE3 NT5DC3 NUBP1 NUCB2 NUCKS1 NUCLEOLIN NUDC NUDT21 NUGGC NUMA1 NUP155 NUP205 NUP98 NUTF2 NVL OAT OBSL1 ODAD4 OPA1 OSBPL1A OSBPL5 OSBPL8 OTUB1 OVCH1 P3H1 P3H3 P4HA1 P4HA2 P4HB PA2G4 PABPC1L PABPC1L2A PABPC3 PABPC4 PABPC5 PACC1 PAFAH1B1 PAFAH1B2 PALLD PALM3 PAPSS1 PARK7 PARP1 PASK PATJ PAX6 PC PCBP1 PCBP3 PCCA PCDHGA5 PCDHGC3 PCDHGC4 PCDHGC5 PCLO PCNA PCNT PCNX1 PCNX2 PCOLCE PDAP1 PDCD4 PDCD6IP PDE1C PDE2A PDE4B PDE4C PDE4DIP PDE6B PDGFRA PDGFRB PDIA3 PDIA4 PDIA5 PDIA6 PDK2 PDLIM1 PDLIM4 PDLIM5 PDLIM7 PDS5A PEA15 PEBP1 PEPD PFAS PFKL PFKM PFKP PFN1 PGAM1 PGAM2 PGAP1 PGD PGGHG PGK1 PGK2 PGLS PGM1 PGM2 PGM3 PGRMC1 PGRMC2 PHACTR4 PHB1 PHB2 PHF3 PHF5A PHGDH PHKB PHLDB1 PHLDB3 PHPT1 PICALM PICK1 PIK3CB PITRM1 PIWIL1 PIWIL4 PKD1 PKD2L1 PKLR PKM PKN1 PLA2G6 PLAA PLBD2 PLCB1 PLCB4 PLCD3 PLCG1 PLCL1 PLD3 PLEC PLEKHG1 PLEKHG2 PLEKHH2 PLOD1 PLOD2 PLOD3 PLS1 PLS3 PLXNA1 PLXNA2 PLXNA3 PLXNB2 PLXND1 PMFBP1 PMPCB PMS1 PNP PNPLA6 POC1B PODXL POFUT1 POFUT2 POGLUT3 POGZ POLE POLG POLI POLK POLR2A POLR3D POR POSTN POTEF POTEI POTEJ PPA1 PPA2 PPFIA1 PPFIA3 PPFIBP1 PPFIBP2 PPHLN1 PPIA PPIAL4A PPIB PPIP5K2 PPM1B PPP1CB PPP1R12A PPP1R13B PPP1R13L PPP2R1A PPP2R1B PPP2R2A PPP2R2B PRC1 PRDX1 PRDX2 PRDX3 PRDX4 PRDX5 PRDX6 PRKAR1A PRKAR2A PRKDC PRKRA PRPF19 PRPF6 PRPF8 PRPH PRPS1 PRPSAP1 PRR14L PRRC2B PRUNE1 PSAP PSAT1 PSD3 PSD4 PSMA1 PSMA3 PSMA5 PSMA7 PSMB1 PSMB2 PSMB3 PSMB4 PSMB5 PSMB6 PSMB7 PSMC1 PSMC2 PSMC3 PSMC4 PSMC5 PSMD11 PSMD12 PSMD14 PSMD2 PSMD3 PSMD5 PSMD6 PSMD8 PSME1 PSPC1 PTBP1 PTBP3 PTGIS PTK2B PTK7 PTMA PTPN12 PTPN23 PTPRE PTPRF PTPRM PTPRS PUF60 PUS10 PXDN PXN PYGB PYGM QPRT R3HDM1 RAB10 RAB11A RAB11B RAB12 RAB14 RAB1A RAB2A RAB2B RAB31 RAB33B RAB35 RAB39A RAB39B RAB3GAP1 RAB43 RAB4A RAB5A RAB5C RAB6A RAB6B RAB7A RABEP1 RAC1 RACK1 RAD23A RAD23B RAD50 RAD54B RAF1 RAI14 RALGAPA2 RALGPS2 RALYL RAN RANBP2 RANBP6 RAP1B RAP1GDS1 RAPGEF2 RARS1 RASA3 RBBP4 RBM12B RBM14 RBM25 RBM3 RBMXL2 RBMXL3 RBP1 RC3H2 RCC2 RCN1 RCN3 RCOR3 RDX RECQL5 REPS1 RET REV1 REV3L RFC1 RGPD4 RGS22 RGS3 RHOA RHOG RIC8A RICTOR RIMS1 RMP64 RNF10 RNF40 RNH1 RNPEP RO60 ROBO1 RPL10A RPL10L RPL11 RPL12 RPL13 RPL13A RPL14 RPL15 RPL17 RPL18 RPL21 RPL22 RPL23 RPL24 RPL26L1 RPL27 RPL27A RPL29 RPL3 RPL30 RPL31 RPL32 RPL34 RPL35 RPL36AL RPL4 RPL5 RPL6 RPL7 RPL7A RPL8 RPL9 RPLP0 RPLP1 RPLP2 RPN1 RPN2 RPS10 RPS11 RPS12 RPS13 RPS14 RPS15A RPS16 RPS18 RPS19 RPS2 RPS23 RPS24 RPS25 RPS27 RPS27A RPS27L RPS28 RPS29 RPS3 RPS3A RPS4X RPS4Y1 RPS4Y2 RPS5 RPS6 RPS6KA2 RPS6KA3 RPS6KA5 RPS7 RPS8 RPS9 RPSA RRAS RRBP1 RREB1 RRP12 RSF1 RSU1 RTCB RTN4 RTRAF RTTN RUVBL1 RUVBL2 RXRA RXRB RYR1 S100A10 S100A11 S100A13 SAMD9L SAR1A SAR1B SARM1 SART1 SART3 SASH1 SBF2 SCLT1 SCP2 SCRN1 SEC16A SEC22B SEC23B SEC24D SEC31A SEC31B SEC61A2 SEC61B SEMA3F SEMA4B SENP6 SERBP1 SERPINB9 SERPINE2 SERPINH1 SESTD1 SET SETSIP SEZ6 SF1 SF3A1 SF3A3 SF3B1 SF3B3 SFI1 SFPQ SFXN1 SGO2 SH2D3C SH3BGRL SH3BGRL3 SH3KBP1 SHMT1 SHMT2 SIPA1L3 SKIC2 SKIC3 SLC12A1 SLC1A5 SLC25A1 SLC25A24 SLC25A27 SLC25A3 SLC25A31 SLC25A4 SLC25A5 SLC3A2 SLC6A15 SLFN11 SLFN13 SLMAP SMARCC1 SMC1A SMC4 SMCHD1 SMG1 SMG6 SMG9 SMTN SND1 SNRNP200 SNRNP70 SNRPD1 SNRPD2 SNRPD3 SNRPF SNRPN SNX25 SNX31 SOD1 SORT1 SP100 SPAG5 SPARC SPATA17 SPATA31F1 SPATS2 SPCS3 SPECC1 SPEF2 SPEG SPEN SPG11 SPTA1 SPTAN1 SPTB SPTBN1 SPTBN2 SRM SRP54 SRP68 SRP72 SRPRB SRRM2 SRRT SRSF1 SRSF3 SRSF4 SRSF6 SRSF7 SRSF8 SRSF9 SSB SSBP1 SSR4 SSRP1 STARD9 STAT3 STIP1 STK31 STMN1 STOML2 STRAP STRBP STT3A SUB1 SUCLG2 SUGT1 SULF1 SUMO2 SUMO3 SUPT16H SWT1 SYBU SYNCRIP SYNE2 SYNJ2 SYNM SYTL2 SZT2 TACC1 TAF15 TAGLN TAGLN2 TAGLN3 TALDO1 TANC2 TAOK1 TARDBP TARS1 TASOR2 TBC1D1 TBC1D23 TBC1D5 TBC1D9B TCEAL3 TCF12 TCF20 TCOF1 TCP1 TECR TEKT2 TENT5D TES TF TFRC TG TGFBI TGM2 THBS1 THBS2 THOC2 THSD4 THTPA THY1 TIMP3 TKT TLN1 TLN2 TM9SF2 TMED10 TMED2 TMED9 TMEM43 TMEM94 TMOD3 TMPO TMSB4X TMX1 TNC TNIK TNPO1 TNRC18 TNRC6A TNS3 TOGARAM2 TOMM40L TOP1 TOP2A TOP2B TOP3A TOP3B TOR1AIP1 TOR1AIP2 TP53BP1 TPI1 TPM1 TPM2 TPM3 TPM4 TPP1 TPR TRAP1 TRDMT1 TRIM2 TRIM28 TRIM37 TRIO TRIOBP TRIP11 TRIP12 TRPM4 TRPM6 TRPS1 TSC2 TSLIG3A TSNAXIP1 TTBK2 TTC21A TTC23 TTC3 TTLL4 TTYH2 TUBA1B TUBA3C TUBAL3 TUBB TUBB1 TUBB2A TUBB2B TUBB3 TUBB4B TUBB6 TUBGCP3 TUFM TULP1 TWF1 TXN TXNDC12 TXNDC17 TXNDC5 U2AF1 U2AF2 UAP1 UBA1 UBA52 UBA6 UBE2I UBE2L3 UBE2NL UBE4B UBQLN2 UBQLN4 UBR1 UBR4 UBR5 UCHL1 UGDH UGGT1 UGP2 UNC13B UNC13C UNC13D UPF1 UQCRC1 UQCRC2 URGCP USO1 USP1 USP14 USP24 USP27X USP28 USP29 USP31 USP34 USP36 USP48 USP5 USP54 USP7 USP8 UTRN VAPA VAPB VARS1 VASP VAT1 VCAN VCL VCP VDAC1 VDAC2 VDAC3 VEZT VIM VPS13C VPS13D VPS18 VPS35 VWA3B WARS1 WDFY3 WDR1 WDR11 WDR19 WDR35 WDR59 WDR7 WDR75 WNK2 WWC2 WWP2 XIRP2 XPO1 XRCC5 XRCC6 XRN2 XRRA1 YBX1 YBX3 YEATS2 YTHDC2 YWHAB YWHAE YWHAG YWHAH YWHAQ YWHAZ ZBTB21 ZBTB38 ZEB2 ZFYVE16 ZGRF1 ZNF106 ZNF112 ZNF142 ZNF224 ZNF347 ZNF354A ZNF354B ZNF445 ZNF516 ZNF532 ZNF573 ZNF583 ZNF614 ZNF638 ZNF646 ZNF813 ZNF814 ZNF91 ZNFX1 ZYX ZZEF1
